Source: Rummagene, which extracts columns of genes from supplementary tables. Genes are given as human symbols even where the study used another organism, and not in the table's order.

Genes (2483): AAK1 AARS1 AARS2 AASDHPPT AASS ABAT ABCB7 ABCD3 ABCE1 ABCF3 ABHD10 ABHD12 ABHD16A ABI1 ABI2 ABLIM1 ABRAXAS2 ACAA1 ACAA2 ACACA ACAD8 ACAD9 ACADM ACADSB ACADVL ACAT1 ACAT2 ACBD3 ACBD6 ACHE ACLY ACO1 ACO2 ACOT13 ACOT7 ACOT9 ACOX1 ACOX3 ACP1 ACP2 ACSL1 ACSL3 ACSL4 ACSS2 ACTB ACTBL2 ACTC1 ACTG1 ACTN1 ACTN4 ACTR10 ACTR1A ACTR2 ACTR3 ADAM22 ADAR ADD1 ADD2 ADD3 ADGRG1 ADGRL3 ADH5 ADPGK ADRM1 ADSL ADSS2 AFAP1 AFDN AFG3L2 AGAP1 AGAP3 AGFG1 AGK AGL AGPAT1 AGPS AGTPBP1 AHCY AHCYL1 AHSA1 AIFM1 AIMP1 AIMP2 AIP AK1 AK2 AK3 AK4 AKAP12 AKR1A1 AKR1B1 AKR1C1 AKR1C2 AKR1D1 AKR7A2 ALAD ALCAM ALDH18A1 ALDH1A1 ALDH1B1 ALDH1L1 ALDH2 ALDH3A2 ALDH4A1 ALDH5A1 ALDH6A1 ALDH7A1 ALDH9A1 ALDOA ALDOC ALG5 ALK ALYREF AMPD2 AMPH ANK1 ANK2 ANK3 ANKFY1 ANP32A ANXA2 ANXA5 ANXA6 ANXA7 AP1B1 AP1G1 AP1M1 AP1S2 AP2A1 AP2A2 AP2B1 AP2M1 AP2S1 AP3B1 AP3B2 AP3D1 AP3M1 AP3S1 APBA1 APBB1 APEH APEX1 API5 APLP2 APMAP APOO APP APPL1 APRT ARCN1 ARF1 ARF4 ARF5 ARF6 ARFGEF1 ARFIP2 ARG2 ARGLU1 ARHGAP1 ARHGAP23 ARHGDIA ARHGEF2 ARHGEF7 ARL1 ARL10 ARL2 ARL3 ARL6IP5 ARL8A ARL8B ARMC1 ARMC10 ARMC8 ARMCX1 ARMCX3 ARPC2 ARPC3 ARPC4-TTLL3 ARPC5 ARPC5L ARRB1 ARSA ARSB ARVCF ASAH1 ASAP1 ASMTL ASNS ASRGL1 ASS1 ATAD1 ATAD3A ATAT1 ATCAY ATG3 ATG4B ATIC ATL1 ATL2 ATP1A1 ATP1A3 ATP1B1 ATP1B3 ATP2A2 ATP2B1 ATP2B4 ATP2C1 ATP5F1A ATP5F1B ATP5F1C ATP5F1D ATP5ME ATP5MF-PTCD1 ATP5MG ATP5MJ ATP5MK ATP5PB ATP5PD ATP5PO ATP6AP1 ATP6V0A1 ATP6V0C ATP6V0D1 ATP6V1A ATP6V1B2 ATP6V1C1 ATP6V1D ATP6V1E1 ATP6V1F ATP6V1G1 ATP6V1H ATP8A1 ATPAF1 ATPAF2 ATRIP ATXN10 ATXN2L AUH AVL9 AXDND1 B3GAT3 B4GAT1 BAG6 BAIAP2 BASP1 BAX BCAM BCAP31 BCAT1 BCAT2 BCL2L1 BCL2L13 BCLAF1 BCR BCS1L BDNF BECN1 BHMT BIN1 BLMH BLVRA BNIP1 BPGM BPHL BPNT1 BRAF BRSK1 BSCL2 BSG BUB3 BZW1 BZW2 C1QBP C2CD2L C2CD4C C2CD5 CAB39 CACNA2D1 CACNA2D2 CACNA2D3 CACNB1 CACYBP CADM1 CADM2 CADM3 CADM4 CADPS CALB1 CALM3 CALR CALU CAMK2B CAMK2D CAMK2G CAMKV CAMLG CAMSAP1 CAMSAP2 CAMSAP3 CAND1 CANX CAP1 CAP2 CAPN1 CAPN2 CAPN5 CAPNS1 CAPRIN1 CAPZA1 CAPZA2 CAPZB CARHSP1 CARM1 CARS1 CARS2 CASK CASP3 CAT CBARP CBL CBR1 CBX3 CBX5 CCAR1 CCAR2 CCDC175 CCDC47 CCDC51 CCDC6 CCT2 CCT3 CCT4 CCT5 CCT6A CCT6B CCT7 CCT8 CD200 CD276 CD36 CD47 CD63 CD81 CD99L2 CDC37 CDC42 CDC42BPB CDC50A CDC5L CDH2 CDH8 CDIPT CDK5 CDS2 CDV3 CELF5 CEND1 CENPV CENPVL2 CEP170 CFL1 CFL2 CHAT CHCHD3 CHCHD6 CHGA CHML CHMP1A CHMP2A CHP1 CIAO2B CIAPIN1 CIRBP CISD1 CISD2 CKAP4 CKAP5 CKB CKMT1B CLASP1 CLASP2 CLCN6 CLIC1 CLIC4 CLINT1 CLIP1 CLIP2 CLNS1A CLPB CLPP CLPX CLTA CLTB CLTC CLVS2 CMAS CMIP CMPK1 CNDP2 CNN3 CNOT1 CNOT12 CNP CNRIP1 CNTF CNTFR CNTN1 CNTN2 CNTNAP1 CNTNAP2 CNTNAP5 COA7 COL6A1 COLGALT1 COMMD3 COMMD7 COPA COPB1 COPB2 COPE COPG1 COPG2 COPS2 COPS3 COPS4 COPS5 COPS6 COPS7A COPS7B COPZ1 COQ9 CORO1A CORO1B CORO1C CORO2A CORO2B CORO7-PAM16 COTL1 COX17 COX20 COX4I1 COX5A COX5B COX7A2 CPD CPE CPNE1 CPNE3 CPOX CPSF6 CPSF7 CPT2 CPVL CRABP1 CRAT CRIP2 CRK CRKL CRMP1 CROCC CRTAC1 CRYM CRYZ CRYZL1 CS CSDE1 CSE1L CSK CSNK1A1 CSNK1D CSNK1G3 CSNK2A1 CSNK2A2 CSNK2B CSRP1 CSTB CSTF1 CTAGE4 CTBP1 CTBP2 CTNNA2 CTNNB1 CTNNBL1 CTNND1 CTNND2 CTPS1 CTPS2 CTSA CTSB CTSD CTTN CTTNBP2 CUL1 CUL2 CUL3 CUL4B CUL5 CUTA CXADR CYB5A CYB5B CYB5R1 CYB5R3 CYC1 CYCS CYFIP2 CYP51A1 CYRIB CYTH2 DAAM1 DAD1 DAP3 DARS1 DARS2 DAZAP1 DBI DBN1 DBNL DBT DCAKD DCLK1 DCLK2 DCTN1 DCTN2 DCTN3 DCTN4 DCTN5 DCTN6 DCUN1D1 DCUN1D3 DCX DCXR DDAH1 DDAH2 DDB1 DDOST DDRGK1 DDT DDX1 DDX17 DDX19A DDX24 DDX39B DDX3X DDX42 DDX5 DDX6 DECR1 DENR DERL1 DFFA DGKI DGLUCY DGUOK DHCR24 DHCR7 DHRS13 DHRS7 DHTKD1 DHX15 DHX29 DHX30 DHX36 DHX9 DIABLO DIAPH1 DIP2B DIRAS1 DIRAS2 DKC1 DLAT DLD DLG1 DLGAP4 DLST DMAC2L DMTN DNAJA1 DNAJA2 DNAJB1 DNAJB11 DNAJB2 DNAJB6 DNAJC10 DNAJC11 DNAJC13 DNAJC5 DNAJC6 DNAJC7 DNM1 DNM1L DNM2 DNM3 DOCK3 DOCK4 DPM1 DPP3 DPYS DPYSL2 DPYSL3 DPYSL4 DPYSL5 DRG1 DSTN DTD1 DTNA DUSP3 DUT DYNC1H1 DYNC1I1 DYNC1I2 DYNC1LI1 DYNC1LI2 DYNLL2 DYNLRB1 DYNLT1 ECH1 ECHDC1 ECHS1 ECI1 ECPAS EDC4 EDIL3 EEA1 EEF1A2 EEF1B2 EEF1D EEF1E1 EEF1G EEF2 EEFSEC EFNB2 EFNB3 EFR3B EFTUD2 EHD1 EHD3 EHD4 EIF1 EIF2A EIF2AK2 EIF2B3 EIF2B4 EIF2B5 EIF2S1 EIF2S2 EIF2S3 EIF3A EIF3B EIF3C EIF3D EIF3E EIF3F EIF3G EIF3H EIF3I EIF3J EIF3K EIF3L EIF3M EIF4A1 EIF4A2 EIF4A3 EIF4E EIF4G1 EIF4G2 EIF4H EIF5 EIF5A EIF5B EIF6 EIPR1 ELAVL1 ELAVL2 ELAVL3 ELAVL4 ELMOD2 ELOB ELOC EMC1 EMC2 EMC7 EMD EML1 EML4 ENAH ENDOD1 ENO1 ENO2 ENPP4 EPB41 EPB41L1 EPB41L3 EPHA5 EPHB2 EPHX1 EPM2AIP1 EPN1 EPRS1 EPS15L1 ERC1 ERGIC1 ERH ERLIN2 ERO1A ERP29 ERP44 ESYT1 ESYT2 ETF1 ETFA ETFB ETFDH ETHE1 EVL EWSR1 EXD2 EXOC1 EXOC2 EXOC3 EXOC4 EXOC5 EXOC6B EXOC7 EXOC8 EXOG EZR FABP3 FABP5 FAF1 FAF2 FAH FAHD1 FAHD2A FAM162A FAM169A FAM171A1 FAM171A2 FAM177A1 FAM3C FARP1 FARSA FARSB FASN FASTKD4 FASTKD5 FBL FBLL1 FDFT1 FDPS FERMT2 FGF13 FGF2 FH FHL1 FIBP FIS1 FKBP1A FKBP2 FKBP3 FKBP4 FKBP8 FKBP9 FLAD1 FLII FLNA FLNC FLOT1 FLOT2 FMNL2 FMR1 FN3K FNBP1L FNTA FNTB FSCN1 FSD1 FSD1L FTH1 FUBP1 FUCA1 FUNDC2 FUS FXR1 FXYD6 FXYD7 FYN FYTTD1 G3BP1 G3BP2 G6PD GAA GABARAPL2 GABRA3 GALC GALNT1 GALNT13 GALNT2 GANAB GAP43 GAPDH GAPVD1 GARS1 GART GATB GATD1 GATD3 GBA1 GBE1 GCDH GCN1 GDAP1 GDAP1L1 GDE1 GDI1 GDI2 GDPD1 GET3 GET4 GFAP GFM1 GFPT1 GFUS GGH GGT7 GHITM GIT1 GIT2 GLB1 GLG1 GLIPR2 GLO1 GLOD4 GLRX GLRX3 GLS GLUD1 GLYR1 GMFB GMPS GNA11 GNA13 GNA14 GNAI1 GNAI2 GNAI3 GNAO1 GNAQ GNAS GNAZ GNB1 GNB2 GNL1 GNL2 GNPDA1 GNS GOLGA2 GOLM1 GOLM2 GOLT1B GOPC GOT1 GOT2 GPC1 GPC2 GPD1L GPD2 GPHN GPI GPM6A GPM6B GPRIN1 GPS1 GPSM1 GPSM2 GPX1 GRAMD1A GRB2 GRHPR GRIP1 GRIPAP1 GRK2 GRPEL1 GRSF1 GSDME GSK3A GSK3B GSPT1 GSR GSS GSTA4 GSTM2 GSTM3 GSTO1 GSTP1 GTF2I GUK1 GYS1 H1-10 H1-2 H1-4 H1-5 H2AC6 H2AX H2AZ2 H2BC15 H2BC21 H3-3B H3-7 H4C5 HABP4 HACD3 HACL2 HADH HADHA HADHB HAGH HARS1 HARS2 HAX1 HBA2 HBS1L HDAC2 HDAC6 HDGFL2 HDHD2 HDHD5 HDLBP HEBP2 HERC4 HEXA HEXB HGS HIBADH HIBCH HID1 HINT1 HINT3 HIP1 HK1 HLA-B HLA-C HLA-G HM13 HMGB1 HMGB3 HMGCS1 HMOX2 HNRNPA0 HNRNPA1 HNRNPA2B1 HNRNPA3 HNRNPAB HNRNPC HNRNPD HNRNPDL HNRNPF HNRNPH1 HNRNPH2 HNRNPH3 HNRNPK HNRNPL HNRNPLL HNRNPM HNRNPR HNRNPU HNRNPUL1 HNRNPUL2 HP1BP3 HPCAL1 HPRT1 HRAS HSD17B10 HSD17B12 HSD17B4 HSD17B7 HSDL1 HSP90AA1 HSP90AB1 HSP90B1 HSPA12A HSPA12B HSPA13 HSPA1B HSPA4 HSPA4L HSPA5 HSPA6 HSPA8 HSPA9 HSPBP1 HSPD1 HSPE1 HSPH1 HTRA2 HUWE1 HYOU1 IAH1 IARS1 IARS2 IDH1 IDH2 IDH3A IDH3B IDI1 IDS IFT27 IGF2BP1 IGF2BP2 IGF2BP3 IGLON5 IGSF3 ILF2 ILF3 IMMT IMPA1 IMPDH2 INA INPP1 INPP4A INPP5A INPP5F IPO5 IPO7 IPO9 IQSEC1 IRAK2 IRGQ ISCA2 ISLR2 ISOC1 ISOC2 IST1 ISYNA1 ITFG1 ITGA3 ITGA6 ITGA7 ITGAV ITGB1 ITM2C ITPA IVD JAKMIP3 JPT1 JUP KARS1 KATNAL1 KATNAL2 KATNB1 KBTBD11 KCND2 KCNMA1 KCTD12 KDSR KHDRBS1 KHDRBS3 KHSRP KIAA1549 KIDINS220 KIF1A KIF20B KIF21A KIF21B KIF2A KIF3A KIF3B KIF5A KIF5B KIF5C KIFAP3 KLC1 KLC2 KPNA1 KPNA2 KPNA3 KPNA4 KPNB1 KRAS KRT18 KTN1 KYAT3 L1CAM L2HGDH LACTB LAMB1 LAMC1 LAMP1 LAMP2 LAMTOR1 LAMTOR3 LANCL1 LANCL2 LAP3 LARP1 LARS1 LARS2 LASP1 LBR LCMT1 LDAH LDHA LDHB LETM1 LGALS3BP LGALSL LGMN LIN28B LIN7A LIN7C LINGO1 LMAN1 LMAN2 LMNA LMNB1 LMNB2 LNPEP LNPK LOC102724594 LONP1 LPCAT1 LPCAT4 LPGAT1 LRP1 LRP8 LRPAP1 LRPPRC LRRC40 LRRC47 LRRC4B LRRC57 LRRC59 LRRC8A LRRFIP1 LRSAM1 LSAMP LSM12 LSM14A LSM2 LSM3 LSM8 LSS LTA4H LYPLA1 LYPLA2 LYPLAL1 M6PR MACF1 MACROH2A1 MACROH2A2 MAGED2 MAGI1 MAIP1 MANF MAP1A MAP1B MAP1LC3A MAP1LC3B MAP1S MAP2 MAP2K2 MAP2K4 MAP4 MAP4K4 MAP6 MAP7D1 MAPK1 MAPK10 MAPK3 MAPK8 MAPK8IP3 MAPRE1 MAPRE2 MAPRE3 MAPT MARCHF5 MARCKS MARCKSL1 MARK1 MARK2 MARK3 MARS2 MAT2A MATR3 MAVS MBLAC2 MCAM MCCC1 MCCC2 MCTS1 MCU MDH1 MDH2 ME1 ME2 ME3 MEAK7 MECP2 MECR MFF MFGE8 MFN2 MGST3 MIA3 MICAL1 MIEN1 MIF MINPP1 MIX23 MKRN3 MLEC MLYCD MMAB MMS19 MMUT MOB1A MOGS MOSPD2 MPC2 MPP1 MPP2 MPST MPZL1 MRAS MRPL1 MRPL11 MRPL13 MRPL15 MRPL18 MRPL19 MRPL2 MRPL21 MRPL22 MRPL24 MRPL28 MRPL3 MRPL37 MRPL38 MRPL39 MRPL4 MRPL43 MRPL44 MRPL45 MRPL46 MRPL49 MRPL50 MRPL58 MRPL9 MRPS10 MRPS11 MRPS15 MRPS16 MRPS18A MRPS2 MRPS22 MRPS23 MRPS25 MRPS27 MRPS28 MRPS31 MRPS33 MRPS34 MRPS35 MRPS5 MRPS7 MRPS9 MSANTD3-TMEFF1 MSN MT-ATP6 MT-CO2 MTA2 MTCH1 MTCH2 MTCL3 MTDH MTFR1L MTHFD1 MTHFD1L MTMR2 MTMR9 MTX1 MTX2 MVD MVK MVP MYADM MYDGF MYEF2 MYH10 MYH14 MYH9 MYL12A MYL6 MYO18A MYO1B MYO1C MYO5A MYO6 NAA15 NACA NACAD NADK2 NAGK NAGLU NAMPT NANS NAP1L1 NAP1L4 NAPA NAPB NAPG NARS1 NARS2 NASP NAV1 NAXD NAXE NCALD NCAM1 NCAM2 NCBP1 NCDN NCK2 NCKAP1 NCLN NCOA2 NCOA5 NCS1 NCSTN NDEL1 NDRG1 NDRG3 NDRG4 NDUFA10 NDUFA12 NDUFA13 NDUFA5 NDUFA8 NDUFA9 NDUFAF3 NDUFAF4 NDUFB10 NDUFB11 NDUFB3 NDUFB4 NDUFB8 NDUFC2 NDUFS1 NDUFS2 NDUFS3 NDUFS4 NDUFS5 NDUFS7 NDUFS8 NDUFV1 NDUFV2 NECAB2 NECAP1 NECTIN1 NECTIN2 NEDD4L NEDD8-MDP1 NEFH NEFL NEFM NEGR1 NEMF NEO1 NES NEUROG2 NFASC NIPSNAP1 NIPSNAP2 NIPSNAP3A NISCH NIT1 NLGN2 NLGN3 NLGN4X NLN NME1 NME1-NME2 NME3 NMT1 NMT2 NNT NOLC1 NOMO3 NONO NOP56 NOP58 NOVA1 NOVA2 NPEPPS NPLOC4 NPM1 NPTN NPTX2 NRAS NRBP1 NRCAM NRDC NRP1 NRXN1 NRXN2 NSDHL NSF NSFL1C NT5C2 NT5DC2 NT5DC3 NUB1 NUBP2 NUBPL NUCB1 NUCLEOLIN NUDC NUDT16L1 NUDT2 NUDT21 NUDT5 NUMBL NUP155 NUP205 NUP54 NUP62 NUP93 NUTF2 NXF1 NXN OAT OCIAD1 OCIAD2 OCRL OFD1 OGA OGDH OGT OLA1 ONECUT3 OPA1 OPTN ORMDL1 OSBP OSBPL5 OSBPL8 OSBPL9 OSTF1 OTUB1 OXA1L OXCT1 OXSR1 P2RX3 P4HB PA2G4 PABPC1 PABPC4 PABPN1 PACS1 PACS2 PACSIN2 PAFAH1B1 PAFAH1B2 PAFAH1B3 PAICS PAIP1 PAK1 PAK2 PAK3 PALM PALM2AKAP2 PALM3 PANK4 PANX1 PAPSS1 PARK7 PARP1 PBDC1 PBRM1 PC PCBP1 PCBP2 PCCA PCCB PCDH1 PCDHA4 PCDHB2 PCDHGB6 PCK2 PCLO PCMT1 PCSK1 PCYOX1 PCYOX1L PCYT2 PDAP1 PDCD10 PDCD6 PDCD6IP PDE12 PDE2A PDE6D PDHA1 PDHB PDHX PDIA3 PDIA4 PDIA6 PDK1 PDK3 PDP1 PDPK1 PDPR PDXK PDXP PEA15 PEBP1 PEDS1-UBE2V1 PEF1 PEPD PEX11B PEX16 PFAS PFDN1 PFDN2 PFDN4 PFDN5 PFKL PFKM PFKP PFN1 PFN2 PGAM1 PGAM5 PGAP1 PGD PGK1 PGLS PGM1 PGM2L1 PGM3 PGP PGRMC1 PGRMC2 PGS1 PHACTR4 PHB1 PHB2 PHGDH PHPT1 PHYHIPL PI4K2A PI4KA PICALM PICK1 PIGS PIGT PIK3R1 PIN1 PIP4K2B PIP4P1 PIP4P2 PIP5K1C PITHD1 PITPNA PITPNB PITPNC1 PITPNM1 PITPNM2 PITRM1 PKM PLA2G15 PLAA PLBD2 PLCB1 PLCG1 PLD3 PLEC PLEKHA5 PLEKHH3 PLGRKT PLOD3 PLPBP PLPPR1 PLPPR3 PLXNA1 PLXNA4 PLXNB1 PMPCA PMPCB PMVK PNN PNP PNPLA8 PNPT1 PODXL2 POGLUT1 POLDIP2 POLR2E POR PPA1 PPA2 PPAT PPCS PPFIA1 PPFIA2 PPFIA3 PPIA PPIB PPID PPIH PPIL1 PPIP5K2 PPM1A PPM1E PPM1F PPM1G PPME1 PPOX PPP1CA PPP1CB PPP1CC PPP1R12A PPP1R18 PPP1R2 PPP1R7 PPP1R9B PPP2CA PPP2R1A PPP2R2A PPP2R2D PPP2R5B PPP2R5C PPP2R5D PPP2R5E PPP3CA PPP3CB PPP3CC PPP3R1 PPP4C PPP5C PPP6C PPP6R1 PPP6R3 PPT1 PPT2 PRAF2 PRCP PRDX1 PRDX2 PRDX3 PRDX4 PRDX5 PRDX6 PREP PREPL PRKAA1 PRKACA PRKACB PRKAG1 PRKAR1A PRKAR2A PRKAR2B PRKCE PRKCI PRKCSH PRKD1 PRKDC PRKRA PRMT1 PRMT2 PRMT5 PRNP PROS1 PRPF19 PRPF31 PRPF6 PRPF8 PRPH PRPS1 PRPSAP2 PRR14 PRR36 PRRT2 PRUNE1 PRXL2A PSAP PSAT1 PSEN1 PSIP1 PSMA1 PSMA2 PSMA3 PSMA4 PSMA5 PSMA6 PSMA7 PSMB1 PSMB2 PSMB3 PSMB4 PSMB5 PSMB6 PSMB7 PSMC1 PSMC2 PSMC3 PSMC4 PSMC5 PSMC6 PSMD1 PSMD11 PSMD12 PSMD13 PSMD14 PSMD2 PSMD3 PSMD4 PSMD5 PSMD6 PSMD7 PSMD8 PSMD9 PSME1 PSME2 PSME3 PSMF1 PSPC1 PTBP1 PTBP2 PTCD3 PTDSS1 PTGES2 PTGES3 PTGES3L-AARSD1 PTGFRN PTK2 PTK7 PTP4A2 PTPA PTPMT1 PTPN1 PTPN11 PTPN9 PTPRE PTPRG PTPRS PUF60 PURA PUS1 PVR PYCR1 PYCR2 PYGB QDPR QKI RAB10 RAB11B RAB11FIP2 RAB12 RAB14 RAB18 RAB1A RAB1B RAB21 RAB23 RAB2A RAB2B RAB31 RAB33B RAB35 RAB39B RAB3A RAB3B RAB3C RAB3D RAB3GAP1 RAB3GAP2 RAB4A RAB4B RAB5A RAB5B RAB5C RAB6A RAB6B RAB7A RAB8A RAB8B RAB9B RABEP1 RABGAP1 RABL6 RAC1 RAC3 RACK1 RAD23A RAD23B RAE1 RALA RALB RALGAPA1 RALGAPB RALY RAN RANBP1 RANBP6 RANGAP1 RAP1A RAP1B RAP1GDS1 RAP2A RAP2B RAP2C RARS1 RBBP4 RBFOX2 RBM14 RBM17 RBM25 RBM39 RBM4 RBM8A RBMX RBMXL1 RBP1 RBX1 RCC2 RCN1 RCN2 RDH11 RDH14 RDX REEP1 REEP5 REEP6 RELCH REPS1 RGS7 RHEB RHOA RHOB RHOC RHOT1 RHOT2 RIC8A RMDN1 RMDN3 RMND1 RNH1 RNMT RNPS1 RO60 ROBO1 ROGDI RPL10 RPL10A RPL11 RPL12 RPL13 RPL13A RPL14 RPL15 RPL17 RPL18 RPL18A RPL19 RPL21 RPL22 RPL23 RPL23A RPL24 RPL26 RPL27 RPL27A RPL28 RPL29 RPL3 RPL30 RPL31 RPL32 RPL34 RPL35 RPL35A RPL36 RPL4 RPL5 RPL6 RPL7 RPL7A RPL8 RPLP0 RPLP2 RPN1 RPN2 RPS10 RPS10-NUDT3 RPS11 RPS12 RPS13 RPS14 RPS15A RPS16 RPS18 RPS19 RPS2 RPS20 RPS21 RPS23 RPS24 RPS25 RPS26 RPS28 RPS3 RPS3A RPS4X RPS5 RPS6 RPS7 RPS8 RPS9 RPSA RRAGA RRAGC RRAS2 RRM1 RSL1D1 RTCA RTCB RTN1 RTN3 RTN4 RTN4RL2 RTRAF RUFY2 RUFY3 RUNDC3A RUNDC3B RUVBL1 RUVBL2 S100A10 SACM1L SAFB SAMM50 SAR1A SARM1 SARNP SARS1 SARS2 SBDS SBF1 SCAF1 SCAMP1 SCAMP3 SCAMP5 SCARB2 SCCPDH SCD SCFD1 SCFD2 SCG2 SCG3 SCN3B SCN9A SCO1 SCO2 SCP2 SCPEP1 SCRN1 SCYL2 SDC3 SDCBP SDF4 SDHA SDHB SEC11A SEC11C SEC13 SEC22B SEC23A SEC23IP SEC24A SEC24C SEC31A SEC61A1 SEC61B SEC62 SEC63 SEH1L SEL1L SEMA3E SEPTIN11 SEPTIN2 SEPTIN3 SEPTIN5 SEPTIN6 SEPTIN7 SEPTIN9 SERINC1 SERPINB9 SERPINE2 SERPINH1 SERPINI1 SESTD1 SET SF1 SF3A1 SF3A2 SF3A3 SF3B1 SF3B2 SF3B3 SF3B4 SFN SFPQ SFXN1 SFXN3 SGIP1 SGPL1 SGSH SGTA SGTB SH3BGRL SH3BGRL2 SH3BGRL3 SH3GL1 SH3GLB1 SH3GLB2 SH3PXD2B SHMT2 SHOC2 SHTN1 SIAE SIGMAR1 SIRT2 SKIC3 SKIC8 SKP1 SLC12A2 SLC16A1 SLC17A6 SLC18A3 SLC1A4 SLC25A1 SLC25A11 SLC25A12 SLC25A13 SLC25A14 SLC25A20 SLC25A22 SLC25A24 SLC25A3 SLC25A4 SLC25A5 SLC25A6 SLC27A4 SLC2A1 SLC2A3 SLC30A9 SLC39A10 SLC39A6 SLC3A2 SLC44A2 SLC7A5 SLC9A1 SLIRP SMAD1 SMAP1 SMAP2 SMARCA4 SMARCA5 SMARCB1 SMARCC2 SMCHD1 SMPD3 SMS SMU1 SNAP25 SNAP29 SNAP91 SNCA SNCB SNCG SND1 SNF8 SNPH SNRNP200 SNRNP40 SNRNP70 SNRPA SNRPA1 SNRPB2 SNRPD1 SNRPD2 SNRPD3 SNRPE SNU13 SNW1 SNX1 SNX12 SNX17 SNX18 SNX2 SNX27 SNX3 SNX30 SNX4 SNX5 SNX6 SNX9 SOD1 SOD2 SORD SPAST SPCS1 SPCS2 SPCS3 SPECC1L SPG7 SPOCK1 SPR SPRYD4 SPRYD7 SPTAN1 SPTBN1 SPTBN2 SQLE SRC SRCAP SRCIN1 SRGAP2 SRGAP3 SRI SRM SRP14 SRP19 SRP54 SRP68 SRP72 SRP9 SRPK2 SRPRA SRPRB SRRM2 SRSF1 SRSF10 SRSF2 SRSF3 SRSF5 SRSF6 SRSF7 SSB SSBP1 SSR1 SSR3 SSR4 SSRP1 ST13 STAM STAM2 STAT1 STAU1 STIM1 STIP1 STK24 STMN1 STMN2 STOML2 STRAP STRIP1 STRN3 STRN4 STT3A STT3B STUB1 STX12 STX1A STX1B STX7 STX8 STXBP1 SUB1 SUCLA2 SUCLG1 SUGP2 SUGT1 SULT4A1 SUMO1 SUMO3 SUOX SUPT16H SURF1 SURF4 SV2A SYN1 SYN2 SYN3 SYNCRIP SYNGR1 SYNGR3 SYNJ1 SYNJ2BP SYNM SYP SYT1 SYT2 SYT5 SYT7 TACO1 TAF13 TAGLN2 TAGLN3 TALDO1 TAMM41 TAOK1 TARBP2 TARDBP TARS1 TBC1D10B TBC1D13 TBC1D17 TBC1D24 TBC1D9B TBCA TBCB TBCC TBCD TBL2 TCAF1 TCERG1 TCHH TCHP TCP1 TDRKH TECR TES TEX10 TF TFAM TFB1M TFG TFRC THNSL1 THOP1 THRAP3 THY1 TIAL1 TIMCC TIMM22 TIMM23 TIMM44 TIMM50 TIMMDC1 TIPRL TKT TLN2 TM7SF2 TM9SF2 TM9SF4 TMCO1 TMED10 TMED2 TMED4 TMED5 TMED7-TICAM2 TMED8 TMED9 TMEM11 TMEM126A TMEM132A TMEM132E TMEM169 TMEM33 TMEM35A TMEM43 TMEM65 TMEM70 TMEM9 TMEM97 TMOD2 TMPO TMX1 TMX2 TMX3 TMX4 TNC TNFRSF10B TNIK TNPO1 TNPO2 TNPO3 TOLLIP TOM1 TOM1L2 TOMM22 TOMM40 TOMM40L TOMM70 TOP1 TOP2B TOR1AIP1 TP53BP1 TP53I11 TP53I3 TPD52 TPD52L2 TPI1 TPM1 TPM3 TPM4 TPP2 TPPP TPT1 TRA2A TRA2B TRAP1 TRAPPC1 TRAPPC3 TRAPPC4 TRAPPC6B TRIM2 TRIM28 TRIM3 TRIM36 TRIM4 TRIM46 TRIM6 TRIO TRIP12 TRMT10C TRNT1 TRUB1 TSC22D1 TSFM TSG101 TSLIG3A TSLIG3B TSN TST TTC1 TTC19 TTC5 TTC9 TTLL12 TUBA1A TUBA1B TUBA4A TUBB TUBB2A TUBB2B TUBB3 TUBB4A TUBB4B TUBB6 TUFM TUSC3 TWF1 TWF2 TXN TXNDC12 TXNDC17 TXNDC5 TXNDC9 TXNL1 TXNRD1 U2AF2 UBA1 UBA5 UBA6 UBAP2L UBB UBE2K UBE2M UBE2N UBE2O UBE2V2 UBE3A UBFD1 UBQLN1 UBQLN2 UBR4 UCHL1 UCHL5 UFC1 UFD1 UFL1 UGDH UGGT1 UGP2 UMPS UPF1 UQCRC1 UQCRC2 UQCRFS1 UQCRQ USO1 USP11 USP14 USP15 USP46 USP47 USP5 USP7 USP9X UTS2 VAC14 VAMP2 VANGL2 VAPA VAPB VARS1 VAT1 VAT1L VBP1 VCL VCP VDAC1 VDAC2 VDAC3 VEZT VGF VIM VIPAS39 VKORC1L1 VPS13C VPS16 VPS18 VPS26A VPS26B VPS28 VPS29 VPS33A VPS33B VPS35 VPS36 VPS45 VPS4A VPS51 VPS53 VTA1 VTI1B VWA5A WARS1 WASF1 WASHC2A WASHC4 WASHC5 WASL WBP11 WBP2 WDFY1 WDR1 WDR18 WDR37 WDR44 WDR47 WDR7 WDR77 XKR4 XPNPEP1 XPO1 XPOT XRCC5 XRCC6 YARS1 YARS2 YBX1 YES1 YIF1B YKT6 YTHDF2 YWHAB YWHAE YWHAG YWHAH YWHAQ YWHAZ ZC2HC1A ZC3HAV1 ZCCHC3 ZMPSTE24 ZNF207 ZNF512 ZPR1
Column: media-1.xlsx-all_proteins-1

Genes (104): AARSD1 AKR1C3 ARF3 ARPC1A ARPC4 ATAD3B ATP5MF ATP6V1G2 BCKDHA BCL2L2 BHMT2 CALM2 CARS1 CENPVL1 CHURC1-FNTB CKMT1A CNPY2 CORO7 CSNK1E CSNK2A3 DDTL DDX39A DTNB DYNLRB2 EEF1A1 EIF1B EIF2S3B EIF3CL EIF5AL1 EPRS1 FAHD2B FIP1L1 FXYD6-FXYD2 GET3 GLUD2 H1-3 H2AC1 H2AC25 H2AZ1 H2BC14 H2BC3 H3-3A HARS1 HDAC1 HNRNPA1L2 HNRNPCL4 HPCA HSPA1A IARS1 JAKMIP1 KCND3 KIF3C KPNA5 LOC102724023 MACROH2A1 MACROH2A2 MAP1LC3B2 MAPK9 MCTS2 MOB1B MYL12B NEDD8 NLGN4Y NME2 NOMO1 ONECUT2 ORMDL2 PABPC3 PALM2AKAP2 PDPK1 PPP1R2B PPP2CB PRPS1L1 PSEN2 PTP4A1 QARS1 RAB11A RAC2 RAP2A RBFOX1 RBM4B RPL9 RPS10 RPS15A RPS27A RPS4Y2 RRAGD SETSIP SLC2A14 SUMO2 SYNJ2BP-COX16 TICAM2 TIMM23B TMEFF1 TRIM6-TRIM34 TUBA3D U2AF1 UBE2NL UBE2V1 USP12 VARS1 WARS1 WASHC2C YARS1
Column: media-1.xlsx-all_proteins-2

Genes (23): CALM1 CENPVL3 DDX19B H2AC4 H2AZ2 H2BC17 H2BC9 H3-4 HNRNPA1L3 HNRNPCL2 JAKMIP2 MAPK8 MIA2 MYL9 NOMO2 ONECUT1 ORMDL3 RBFOX3 SUMO4 TMED7 TUBA3C UBC VAMP3
Column: media-1.xlsx-all_proteins-3

Genes (7): CTAGE6 H2BC11 H2BC18 H3C4 HNRNPCL1 TUBA3E UBA52
Column: media-1.xlsx-all_proteins-4

Genes (5): CTAGE8 H2AC14 H2BC26 H2BC8 HNRNPCL3
Column: media-1.xlsx-all_proteins-5

Genes (700): ABAT ABHD10 ABI1 ABI2 ABLIM1 ACAA1 ACHE ACO2 ACOT13 ACOT7 ACSL1 ADAM22 ADD1 ADD2 AGAP1 AGK AGL AIFM1 AK1 AK4 AKAP12 ALAD ALDH5A1 ALDOA ALDOC AMPD2 AMPH ANK1 ANK2 ANK3 ANXA6 AP2A1 AP2A2 AP2B1 AP2M1 AP2S1 APBA1 APOO ARF6 ARGLU1 ARHGDIA ARL10 ARL6IP5 ARMC10 ARPC5L ARRB1 ARSB ASAH1 ASRGL1 ATCAY ATL1 ATP1B1 ATP1B3 ATP2B1 ATP2B4 ATP2C1 ATP5F1A ATP5F1B ATP5F1C ATP5F1D ATP5ME ATP5MK ATP5PB ATP5PD ATP6AP1 ATP6V0A1 ATP6V0C ATP6V0D1 ATP6V1A ATP6V1B2 ATP6V1C1 ATP6V1D ATP6V1E1 ATP6V1F ATP6V1H AUH AVL9 B4GAT1 BAIAP2 BASP1 BCAM BCAT2 BCL2L1 BECN1 BIN1 BLVRA BPGM BSG C2CD2L C2CD4C CAB39 CACNA2D2 CACNA2D3 CADM2 CADM3 CADM4 CADPS CAMK2B CAMK2D CAMK2G CAMKV CAMSAP2 CAMSAP3 CCDC175 CCDC6 CD200 CD36 CD47 CD81 CDC42 CDH8 CDK5 CDV3 CEND1 CHAT CHCHD3 CHCHD6 CHP1 CISD1 CLASP2 CLCN6 CLIP1 CLIP2 CLPB CLTA CLTB CLTC CLVS2 CMPK1 CNP CNRIP1 CNTN1 CNTNAP1 COPS7A CORO1A CORO2A CORO2B COX17 COX20 COX4I1 COX5B CPNE3 CRAT CRIP2 CRMP1 CRTAC1 CS CSNK1G3 CSRP1 CSTB CTNNA2 CTNNB1 CTNND2 CTSA CTSB CYB5R1 CYC1 CYCS CYFIP2 DCLK1 DCXR DDAH1 DECR1 DENR DGKI DGLUCY DGUOK DIAPH1 DIRAS1 DIRAS2 DLD DLG1 DMTN DNAJB1 DNAJB2 DNAJC11 DNAJC5 DNAJC6 DNM1 DNM1L DNM2 DNM3 DPP3 DPYSL2 DPYSL3 DPYSL5 DSTN DUSP3 DYNC1I1 ECHS1 EDIL3 EEF1A2 EEFSEC EFNB3 EFR3B EHD1 EHD3 EHD4 EMD EML1 ENDOD1 ENO2 EPB41L1 EPB41L3 EPHA5 EPHB2 EPN1 ERC1 ERO1A ERP29 ETFDH ETHE1 EXOG FABP3 FABP5 FAHD1 FAM162A FAM169A FAM171A1 FAM171A2 FAM177A1 FARP1 FARSA FARSB FDPS FH FKBP1A FMNL2 FN3K FSD1 FSD1L FTH1 FUCA1 FUNDC2 FXYD7 GABARAPL2 GABRA3 GAP43 GATD1 GDAP1 GDAP1L1 GDI1 GDI2 GGH GGT7 GIT1 GLOD4 GLS GNA11 GNAO1 GNAQ GNAZ GNB1 GNB2 GNL1 GOPC GOT1 GOT2 GPHN GPI GPM6A GPM6B GPRIN1 GRB2 GRK2 GSDME GSK3B GSR GSTM2 GSTM3 GUK1 GYS1 HAGH HDHD2 HERC4 HEXA HEXB HGS HIBCH HID1 HINT1 HINT3 HK1 HLA-B HLA-C HLA-G HMOX2 HPRT1 HRAS HSPA12A HSPA12B HSPA4L HSPE1 HSPH1 IARS2 IDH2 IDH3A IDH3B IDI1 IGLON5 IMMT IMPA1 INA INPP1 INPP4A INPP5A IQSEC1 ITFG1 ITGA3 ITM2C KBTBD11 KHDRBS3 KIAA1549 KIDINS220 KIF21A KIF2A KIF3A KIF5A KIFAP3 KRAS KYAT3 L1CAM LANCL1 LANCL2 LARP1 LASP1 LDHA LETM1 LGALS3BP LGALSL LIN7A LPCAT4 LRP8 LRRFIP1 LRSAM1 LSAMP LYPLAL1 MAGI1 MAP1A MAP1LC3A MAP6 MAPRE1 MAPRE2 MAPRE3 MAPT MARK1 MARS2 MBLAC2 MCAM MDH1 MDH2 ME1 ME3 MEAK7 MFF MFN2 MGST3 MIEN1 MIF MLYCD MPC2 MPP1 MPP2 MPZL1 MRPL9 MT-ATP6 MT-CO2 MTCL3 MTX2 MVD MVK MYO5A NADK2 NAGK NAMPT NANS NAPB NAPG NAXD NAXE NCAM1 NCAM2 NCK2 NCKAP1 NDRG1 NDUFA10 NDUFA12 NDUFA8 NDUFB3 NDUFB4 NDUFC2 NDUFS5 NDUFV1 NECAP1 NECTIN1 NEFH NEO1 NFASC NIPSNAP2 NIPSNAP3A NIT1 NLGN3 NNT NPEPPS NPTN NRAS NRBP1 NRCAM NSF NT5DC3 NUBPL NUDT2 NUMBL OAT OCRL OFD1 OSTF1 OXCT1 PACS1 PAK1 PAK3 PALM PALM3 PCCA PCCB PCDH1 PCDHA4 PCDHB2 PCDHGB6 PCMT1 PCSK1 PCYT2 PDE12 PDE6D PDHX PDXK PDXP PEA15 PEBP1 PEX11B PFDN5 PFKL PFKM PFKP PFN2 PGM1 PGM2L1 PGP PGS1 PHYHIPL PICALM PICK1 PIN1 PIP4K2B PIP5K1C PITHD1 PITPNA PITPNC1 PITPNM1 PKM PLA2G15 PLCB1 PLPPR1 PLPPR3 PLXNA1 PNPLA8 PODXL2 PPA2 PPFIA1 PPFIA2 PPFIA3 PPIP5K2 PPM1F PPOX PPP1R7 PPP2R5B PPP2R5E PPP3CB PPP3CC PPT1 PRAF2 PRDX5 PREPL PRKACA PRKACB PRKAR1A PRKAR2A PRKAR2B PRKCE PRKRA PRMT2 PRNP PRPH PRR14 PSME1 PTGFRN PTPA PTPN11 PTPN9 PURA PVR QDPR RAB10 RAB12 RAB14 RAB18 RAB21 RAB23 RAB2A RAB31 RAB35 RAB39B RAB3A RAB3B RAB3C RAB3D RAB3GAP1 RAB3GAP2 RAB4A RAB4B RAB6A RAB8A RAB8B RAB9B RABEP1 RAC3 RAD23A RALA RALB RAP1GDS1 RDH14 REEP5 RELCH RGS7 RHEB RHOB RHOC RHOT1 ROGDI RRAS2 RTN1 RTN4 SAMM50 SBF1 SCAMP1 SCAMP3 SCAMP5 SCCPDH SCFD2 SCN3B SCN9A SCP2 SDC3 SDF4 SEMA3E SEPTIN3 SEPTIN6 SEPTIN7 SERPINB9 SFN SFXN1 SFXN3 SGIP1 SGTB SH3BGRL2 SH3BGRL3 SH3GL1 SH3GLB1 SH3GLB2 SHTN1 SIAE SIRT2 SKP1 SLC17A6 SLC18A3 SLC1A4 SLC25A1 SLC25A11 SLC25A12 SLC25A13 SLC25A14 SLC25A22 SLC25A3 SLC25A4 SLC25A5 SLC25A6 SLC27A4 SLC7A5 SLC9A1 SMAP1 SMAP2 SMPD3 SNAP25 SNAP29 SNAP91 SNCA SNCB SNPH SNX27 SNX3 SOD1 SOD2 SPR SPRYD4 SPTAN1 SPTBN1 SRCIN1 SRRM2 STAM STAT1 STK24 STX12 STX1A STX1B STXBP1 SUCLA2 SUCLG1 SULT4A1 SUOX SV2A SYN1 SYN2 SYN3 SYNGR1 SYNGR3 SYNJ1 SYP SYT1 SYT2 SYT5 SYT7 TBC1D13 TBC1D24 TCHH TCHP TFG THY1 TIMCC TIMM22 TIPRL TLN2 TMEM11 TMEM126A TMEM35A TMEM65 TMEM70 TMEM9 TMOD2 TMX4 TOMM70 TPM1 TPPP TRIM2 TRIM3 TRIM36 TRNT1 TSC22D1 TSLIG3B TUBB2A TUBB4A TXNRD1 UBE2V2 UBFD1 UBQLN2 UCHL1 UCHL5 UFC1 UQCRC1 UQCRC2 UQCRQ USP15 VAC14 VAPA VAPB VAT1 VAT1L VDAC1 VDAC3 VPS13C VPS26A VPS26B VPS29 VPS35 VPS45 VPS51 VTA1 VWA5A WASF1 WDR37 WDR44 WDR47 WDR7 XKR4 YKT6 YWHAB YWHAG YWHAH YWHAZ ZC2HC1A ZC3HAV1
Column: media-1.xlsx-Sig_Up-gene

Genes (734): ABAT ABHD10 ABI1 ABI2 ABLIM1 ACAA1 ACHE ACO2 ACOT13 ACOT7 ACSL1 ADAM22 ADD1 ADD2 AGAP1 AGK AGL AIFM1 AK1 AK4 AKAP12 ALAD ALDH5A1 ALDOA ALDOC AMPD2 AMPH ANK1 ANK2 ANK3 ANXA6 AP2A1 AP2A2 AP2B1 AP2M1 AP2S1 APBA1 APOO ARF6 ARGLU1 ARHGDIA ARL10 ARL6IP5 ARMC10 ARPC5L ARRB1 ARSB ASAH1 ASRGL1 ATCAY ATL1 ATP1A3 ATP1B1 ATP1B3 ATP2B1 ATP2B4 ATP2C1 ATP5F1A ATP5F1B ATP5F1C ATP5F1D ATP5ME ATP5MF-PTCD1 ATP5MG ATP5MK ATP5PB ATP5PD ATP5PO ATP6AP1 ATP6V0A1 ATP6V0C ATP6V0D1 ATP6V1A ATP6V1B2 ATP6V1C1 ATP6V1D ATP6V1E1 ATP6V1F ATP6V1G1 ATP6V1H AUH AVL9 B4GAT1 BAIAP2 BASP1 BCAM BCAT2 BCL2L1 BECN1 BIN1 BLVRA BPGM BSG C2CD2L C2CD4C CAB39 CACNA2D2 CACNA2D3 CADM2 CADM3 CADM4 CADPS CAMK2B CAMK2D CAMK2G CAMKV CAMSAP2 CAMSAP3 CCDC175 CCDC6 CD200 CD36 CD47 CD81 CDC42 CDH8 CDK5 CDV3 CEND1 CHAT CHCHD3 CHCHD6 CHP1 CISD1 CKMT1B CLASP2 CLCN6 CLIP1 CLIP2 CLPB CLTA CLTB CLTC CLVS2 CMPK1 CNP CNRIP1 CNTN1 CNTNAP1 COPS7A CORO1A CORO2A CORO2B COX17 COX20 COX4I1 COX5B CPNE3 CRAT CRIP2 CRMP1 CRTAC1 CS CSNK1G3 CSRP1 CSTB CTNNA2 CTNNB1 CTNND2 CTSA CTSB CTSD CYB5R1 CYC1 CYCS CYFIP2 DCLK1 DCXR DDAH1 DECR1 DENR DGKI DGLUCY DGUOK DIAPH1 DIRAS1 DIRAS2 DLD DLG1 DMTN DNAJB1 DNAJB2 DNAJC11 DNAJC5 DNAJC6 DNM1 DNM1L DNM2 DNM3 DPP3 DPYSL2 DPYSL3 DPYSL5 DSTN DUSP3 DYNC1I1 ECHS1 EDIL3 EEF1A2 EEFSEC EFNB3 EFR3B EHD1 EHD3 EHD4 EMD EML1 ENDOD1 ENO2 EPB41L1 EPB41L3 EPHA5 EPHB2 EPN1 ERC1 ERO1A ERP29 ETFDH ETHE1 EXOG FABP3 FABP5 FAHD1 FAM162A FAM169A FAM171A1 FAM171A2 FAM177A1 FARP1 FARSA FARSB FDPS FH FKBP1A FMNL2 FN3K FSD1 FSD1L FTH1 FUCA1 FUNDC2 FXYD6 FXYD7 GABARAPL2 GABRA3 GAP43 GATD1 GATD3 GDAP1 GDAP1L1 GDI1 GDI2 GGH GGT7 GIT1 GLOD4 GLS GNA11 GNAO1 GNAQ GNAZ GNB1 GNB2 GNL1 GOPC GOT1 GOT2 GPHN GPI GPM6A GPM6B GPRIN1 GRB2 GRK2 GSDME GSK3A GSK3B GSR GSTM2 GSTM3 GUK1 GYS1 HAGH HDHD2 HERC4 HEXA HEXB HGS HIBCH HID1 HINT1 HINT3 HK1 HLA-B HLA-C HLA-G HMOX2 HPRT1 HRAS HSPA12A HSPA12B HSPA1B HSPA4L HSPE1 HSPH1 IARS2 IDH2 IDH3A IDH3B IDI1 IGLON5 IMMT IMPA1 INA INPP1 INPP4A INPP5A IQSEC1 ITFG1 ITGA3 ITM2C KBTBD11 KCND2 KHDRBS3 KIAA1549 KIDINS220 KIF21A KIF2A KIF3A KIF3B KIF5A KIFAP3 KRAS KYAT3 L1CAM LANCL1 LANCL2 LARP1 LASP1 LDHA LETM1 LGALS3BP LGALSL LIN7A LPCAT4 LRP8 LRRC57 LRRFIP1 LRSAM1 LSAMP LYPLAL1 MAGI1 MAP1A MAP1LC3A MAP6 MAPRE1 MAPRE2 MAPRE3 MAPT MARK1 MARS2 MBLAC2 MCAM MCTS1 MDH1 MDH2 ME1 ME3 MEAK7 MFF MFN2 MGST3 MIEN1 MIF MLYCD MPC2 MPP1 MPP2 MPZL1 MRPL9 MT-ATP6 MT-CO2 MTCL3 MTX2 MVD MVK MYO5A NADK2 NAGK NAMPT NANS NAPB NAPG NAXD NAXE NCAM1 NCAM2 NCK2 NCKAP1 NDRG1 NDUFA10 NDUFA12 NDUFA13 NDUFA8 NDUFA9 NDUFB3 NDUFB4 NDUFC2 NDUFS5 NDUFV1 NECAP1 NECTIN1 NEFH NEO1 NFASC NIPSNAP2 NIPSNAP3A NIT1 NLGN3 NME1-NME2 NNT NPEPPS NPTN NRAS NRBP1 NRCAM NSF NT5DC3 NUBPL NUDT2 NUMBL OAT OCRL OFD1 ORMDL1 OSTF1 OXCT1 PACS1 PAK1 PAK3 PALM PALM2AKAP2 PALM3 PCCA PCCB PCDH1 PCDHA4 PCDHB2 PCDHGB6 PCMT1 PCSK1 PCYT2 PDE12 PDE6D PDHX PDXK PDXP PEA15 PEBP1 PEX11B PFDN5 PFKL PFKM PFKP PFN2 PGM1 PGM2L1 PGP PGS1 PHYHIPL PICALM PICK1 PIN1 PIP4K2B PIP5K1C PITHD1 PITPNA PITPNC1 PITPNM1 PKM PLA2G15 PLCB1 PLPPR1 PLPPR3 PLXNA1 PNPLA8 PODXL2 PPA2 PPFIA1 PPFIA2 PPFIA3 PPIP5K2 PPM1F PPOX PPP1R7 PPP2CA PPP2R5B PPP2R5E PPP3CB PPP3CC PPP3R1 PPT1 PRAF2 PRDX5 PREPL PRKACA PRKACB PRKAR1A PRKAR2A PRKAR2B PRKCE PRKRA PRMT2 PRNP PRPH PRR14 PRRT2 PSME1 PTGFRN PTPA PTPN11 PTPN9 PURA PVR QDPR RAB10 RAB12 RAB14 RAB18 RAB21 RAB23 RAB2A RAB31 RAB35 RAB39B RAB3A RAB3B RAB3C RAB3D RAB3GAP1 RAB3GAP2 RAB4A RAB4B RAB6A RAB8A RAB8B RAB9B RABEP1 RAC1 RAC3 RAD23A RALA RALB RAP1B RAP1GDS1 RDH14 REEP5 RELCH RGS7 RHEB RHOB RHOC RHOT1 ROGDI RRAS2 RTN1 RTN4 SAMM50 SBF1 SCAMP1 SCAMP3 SCAMP5 SCCPDH SCFD2 SCN3B SCN9A SCP2 SDC3 SDF4 SEMA3E SEPTIN3 SEPTIN5 SEPTIN6 SEPTIN7 SERPINB9 SFN SFXN1 SFXN3 SGIP1 SGTB SH3BGRL2 SH3BGRL3 SH3GL1 SH3GLB1 SH3GLB2 SHTN1 SIAE SIRT2 SKP1 SLC17A6 SLC18A3 SLC1A4 SLC25A1 SLC25A11 SLC25A12 SLC25A13 SLC25A14 SLC25A22 SLC25A3 SLC25A4 SLC25A5 SLC25A6 SLC27A4 SLC2A3 SLC7A5 SLC9A1 SMAP1 SMAP2 SMPD3 SNAP25 SNAP29 SNAP91 SNCA SNCB SNPH SNX27 SNX3 SOD1 SOD2 SPR SPRYD4 SPTAN1 SPTBN1 SRCIN1 SRRM2 STAM STAT1 STK24 STX12 STX1A STX1B STXBP1 SUCLA2 SUCLG1 SULT4A1 SUOX SV2A SYN1 SYN2 SYN3 SYNGR1 SYNGR3 SYNJ1 SYNJ2BP SYP SYT1 SYT2 SYT5 SYT7 TBC1D13 TBC1D24 TCHH TCHP TFG THY1 TIMCC TIMM22 TIPRL TLN2 TMEM11 TMEM126A TMEM35A TMEM65 TMEM70 TMEM9 TMOD2 TMX4 TOMM70 TPM1 TPPP TRIM2 TRIM3 TRIM36 TRNT1 TSC22D1 TSLIG3B TUBB2A TUBB4A TWF2 TXNRD1 UBE2N UBE2V2 UBFD1 UBQLN2 UCHL1 UCHL5 UFC1 UQCRC1 UQCRC2 UQCRFS1 UQCRQ USP15 USP46 VAC14 VAMP2 VAPA VAPB VAT1 VAT1L VDAC1 VDAC3 VPS13C VPS26A VPS26B VPS29 VPS35 VPS45 VPS51 VTA1 VWA5A WARS1 WASF1 WDR37 WDR44 WDR47 WDR7 XKR4 YKT6 YWHAB YWHAG YWHAH YWHAZ ZC2HC1A ZC3HAV1
Column: media-1.xlsx-Sig_Up-1

Paper: PMC11418931 (part 2 of 4)
